Gene lists read by software from the paper's tables and supplementary files (Rummagene). Names were converted to human gene symbols, whatever the organism studied; row order is not kept.

Genes (7): CNR2, GAPDH, IL10, MUC2, MUC5AC, OPRM1, TJP1
Column: WJG-30-2258.nxml-Table_3-Human_genes

Paper: PMC11056916
